Paper: PMC10701780
Source: Rummagene, which extracts columns of genes from supplementary tables. Genes are given as human symbols even where the study used another organism, and not in the table's order.

Column: MOL2-17-2526-s001.xlsx-S5_0_1_uM_vs_Control_DE_genes-gene_id
Caption: pathways were modulated by 2P‐Im in MM cells (Fig. 3E; Fig. S3 and Tables **S1–S6**)  Table S1. Upregulated pathways of 0.1 μM 2P‐Im treatment compared with control treatment. Table S2. Downregulated pathways of 0.1 μM 2P‐Im treatment compared with control treatment. Table S3. Upregulated pathways of 0.4 μM 2P‐Im treatment compared with control treatment. Table S4. Downregulated pathways of 0.4 μM 2P‐Im treatment compared with control treatment. Table S5. Differentially expressed genes of 0.1 μM 2P‐Im treatment compared with control treatment. Table S6. Differentially expressed genes of 0.4 μM 2P‐Im treatment compared with control treatment  Click here for additional data file
Genes (742): MYC, SLC30A1, SUCNR1, MGST1, HSPA4L, CTU2, FOXA1, NF2, GRPEL1, DCLK2, JRK, SURF4, IFT70B, SLC48A1, HSP90AB1, PNPO, PAPOLA, CCDC125, TUBG1, FLOT1, FHOD1, ASAP1, SSTR3, BCL6, EXOC8, PSMG3, CMTM8, MBD3, MACO1, TSFM, UBA5, WDR74, TRIM4, KLHL6, FAM13B, CAMKK2, ARPC5, PIP4P2, TUBB4B, CYRIB, NHSL3, PPAN, WNT5A, ADNP, CXCL8, RHOT2, SDC1, MPZ, TNFSF4, HMOX1, GFM2, RARG, P4HA1, CLPP, SPP1, XDH, HSPD1, RAP1GAP, NXPH1, SLC10A7, THOP1, FAS, KDM7A, MSRB1, CTH, SLC16A10, RDH13, TSN, RFFL, RUNX3, UBC, ATG7, COX11, HELB, TENT4B, PES1, BAG3, SLC26A11, ATP2C1, HLA-C, AKR1C2, MCM7, SLMAP, NAA16, THEMIS, SLC35C1, SNAI3, MCRIP2, STRN4, ZNF775, FSCN1, PAXX, ARMC5, TSPOAP1, FAM174C, EEF2KMT, UBAC2, SLC45A3, ANKRD37, GULP1, NICN1, SAMD9L, UNKL, SECISBP2L, ABHD12, L3HYPDH, CXCR3, TIMM8B, SLC2A13, TSPAN3, PRMT7, MBNL2, MGME1, SH2B2, SEC24D, LOC728743, EPHB2, ATP6V0C, SNX9, LBHD1, SFN, ABCF2-H2BK1, GOLGA6L9, MINPP1, TMED7, TBX2, GRPEL2, UGDH, IFT70A, RASSF6, KIF21A, EXOC3L4, GINS2, CHST13, RNF180, B3GAT2, SMARCD2, CDV3, ZNF593OS, TBC1D15, SAMHD1, ALDH1L2, IQANK1, ADAMTS17, ZSCAN21, SPATS2L, GPRIN1, CABLES1, PRKD1, DNAJB9, MS4A1, RAB39B, ASB1, SERINC5, EFCAB7, FNDC3A, ARHGAP11A, FOXO3, CERT1, LOC128125822, KALRN, EID3, ARHGEF2, TTC8, CRYZ, CILK1, CXCR4, SELE, FAM89B, RASL10B, ISOC2, STMN1, DHRS3, FABP4, FCER2, POLD1, MBD1, OCRL, ABHD4, SMIM29, MEX3C, FAM111A, TGOLN2, C18orf32, BMAL1, SLC16A3, AKR1C3, SYNGR2, ARF1, SURF2, RAB3B, CEP170B, PIR, PAQR4, GEMIN4, DGKG, MIA2, C1QTNF9B, AURKAIP1, IMPDH2, ZFP37, UBE4B, BLOC1S2, ISG15, SQSTM1, STX3, SLC2A1, RNF31, TUBB2A, NPDC1, CMBL, BAG2, KRT6C, RAP2B, EHD1, PKD2, DENND6B, KIAA2013, ADM2, BEST1, COLGALT1, ZNF804A, VAV2, TNFSF9, CPED1, S100Z, SEMA6D, ABCB6, LY9, ZNF461, SLC40A1, ZFYVE27, GORAB, DOCK10, SUN2, SERPINE1, PLAU, KRT6B, CLTB, ATPSCKMT, ATP6V1D, PIK3R2, SPTLC3, KDM2A, MESP1, B3GAT1, KCNJ4, BHLHE41, ASDURF, SATB1, FBRS, CNTNAP2, PLEKHH3, ANKRD46, GSDMC, MRPL49, SLC25A36, STIP1, MSMO1, SECTM1, LRRN2, ATG101, PMAIP1, EVI2A, HRH1, PTGS1, P4HA2, C9orf72, SARAF, GPC1, SRXN1, PGM3, DNAJB4, NRCAM, PEX11A, SRGN, DCTN4, CCDC85B, ZFYVE16, ATAD3A, SPX, CDK14, ELF4, SLC25A19, PELO, ZNF296, STON2, KIAA1217, GSDMD, PRKACB, RAB43, ARRDC3, ARHGAP25, KRT13, CCP110, LCN10, CCND2, HSPA13, ACAD11, ATP5F1D, TPM1, TMEM255A, EYA1, EXOG, AGPAT2, CNNM2, FBXO30, SIPA1, P2RX4, DGKB, MAP2K7, PLEKHM2, OR2W3, TUBB, SH3BP5, JKAMP, GCLC, MRPS12, JAKMIP3, ASXL1, C1QBP, CSRP1, NPHP3, FASTKD4, DDX54, CHORDC1, TNFAIP2, GAL3ST4, DYRK1A, P2RY10, PRMT2IP, E2F1, NIPA1, ASPNAT, EDN2, CLASP1, FBXO28, CRYBG3, NOC4L, GRHL3, MMP13, SYNGAP1, ATP1B3, CFLAR, HSH2D, ZFAND5, IRF8, PHTF1, MED30, MYO5A, TEX19, HSPA6, LY6E, ABHD2, BAZ2B, RO60, FAM227A, BCS1L, TOE1, PLA2G15, SMIM35, PSAT1, IGFBP3, RGPD6, RNF148, NLGN1, SLC33A1, DNM1, FZD7, PINX1, USP34, ST13, PARP10, INSIG1, VAMP7, GPR132, ANLN, PRSS16, TUT1, LGALS8, VMA12, CCDC137, CYP4F11, CXCL12, ADISSP, CLU, ASPH, COL24A1, ALKBH2, INAVA, TRMT61A, ZNF275, R3HDM4, ANKRD18A, HSPE1, FKTN, AHSA1, UPF3A, TERT, RPS6KA5, GLRX, RPS19, ST14, AKR1C1, GOLT1B, SULT1A4, KIF22, TMEM177, SPART, MTAP, C5orf24, C16orf95, WWP2, VDAC3, RBM26, PKMYT1, JUP, PHACTR1, OSER1, MAPK4, GSR, CDT1, ERMP1, C16orf46, KIFC2, OTUB2, CLIC4, TNFRSF1B, KRT83, EXOSC4, NIPSNAP1, ZNF229, PPP2R5E, PANX2, HSPA4, LAMTOR3, HSPA1A, MNX1, HDAC9, BACH2, AIFM2, CASTOR1, SRP68, GADD45GIP1, ZNF222, SLC6A9, MAB21L4, HBP1, ZHX1-C8orf76, TBCEL, AURKB, TOP1MT, TPRN, LFNG, LRRC45, CCND1, AGRN, NHERF1, MLLT6, GPD1, HSPB1, SWAP70, RPP25, SLC12A7, MCRIP1, PIERCE2, MAFG, CRCP, ANK3, ZMYND8, TENT5C, YIPF5, AGTRAP, GLUL, STIM2, TRIB3, CTSB, TSPYL4, E2F2, AK1, EVI2B, FBXO31, FAM171A1, PLCB4, SMG7, LRIF1, KCNJ12, FTH1, CD180, NANOS3, PCNX3, ANKMY2, ATP6V1C1, TMEM263, PRH1, HSP90AA1, ELMO1, MPRIP, AIM2, MAP3K6, MON1A, CCDC86, DNAJB1, UBB, TGIF2, ESRRA, EFNA1, CRYBB1, TCEA1, EIF4A1, NQO1, METTL4, SLC30A7, XRRA1, NLRP7, RB1CC1, NDE1, POLI, ZBTB24, NAP1L2, RRP9, CYP19A1, PTBP1, LOC122513141, CCDC112, SLAMF7, TMEM140, CD36, PRR5-ARHGAP8, SLC35A3, STRADA, DUSP6, B3GAT3, ID1, PROSER1, ACADSB, YPEL2, CAPNS1, EHBP1L1, INTS1, SLC9D1, CASP2, DHFR, MXD1, DNAJA3, ATP6V1A, CCNG2, TNFRSF14, XAB2, HIPK2, AAGAB, GCLM, LRRK1, TSPAN13, FAM117A, FXR1, RNASEL, ME1, BANF1, ZNF497, NEDD4L, ARHGAP8, PGRMC2, THAP8, ARMCX3, SERPINH1, KANSL3, ADGRG1, AFF1, DAZAP2, ATP6V0A1, GSN, DEDD2, SORBS1, KLF15, BEND4, SYMPK, ZNRF2, TNFRSF13B, GSE1, OCA2, CTDSP1, CRHBP, QKI, UBE2E2, CNTNAP4, SGK1, HRH2, ANAPC13, KLF4, CSK, ZNF736, ASF1A, MLLT11, CLIC2, UBE2Z, PECAM1, PDXP, IRAG2, OSGIN1, RASSF5, LENG8, MOGS, WBP1, RNF40, SGTB, HSD17B7, C1orf159, SEMA4D, DMRT3, ADM, SH3PXD2B, RASD1, BAK1, PELP1, CLIP4, IGLL5, C11orf98, TTC32, TMEM132E, NBPF20, PNPLA6, OAZ2, PELI2, MRPL18, UFL1, CD28, KLF16, FOXC1, SBF1, APEX1, NIP7, FOS, BACH1, NOSIP, NCKAP1, TFRC, ASB2, BAP1, B4GALNT1, ANKRD23, RC3H1, ATOSA, PTBP2, TMTC1, TMTC2, TRIM16, GCNT1, SLC5A3, FOXM1, HSPA1B, SPRTN, PDGFC, MARK2, CATSPERH, DCTPP1, VKORC1, CLCN6, RBM47, DENND2D, CLIC1, MVD, HSPH1, IGFBP7, BYSL, NQO2, CHST8, NSD1, CYP24A1, H1-0, NCF2, UGGT1, SHISA5, HDAC7, ST3GAL4, LURAP1L, GUSB, CYSRT1, TEX9, POLRMT, MYLK2, MPZL1, NCOA2, YPEL5, UBE2H, PACS1, GPNMB, APLN, PWWP3A, MFN1, AKIRIN2, RARA, CFAP73, FBXL15, PYGB, ENTREP1, TMOD1, NPW, EEF1D, DNAJA1, RPRD1A, ATP5MC2, GABARAPL1, SELENOM, SLC7A11, SCYL2, FRMD1, INPP4A, EGF, SAC3D1, DUSP4, PNPLA8, CDKN2B, CRIM1, MORF4L2, CDC34, KLF6, SESN3, EPB41, CHST9, CANT1, ZNF628, RRP1, TMC2, HAP1, ATAD3B, PPID, CACYBP, PALM2AKAP2, TUBB2B, PTP4A3, MAP3K8, SNRPD2, ZFAND2A, ITPKC, CEBPD, BOP1, ANKRD13B, APOL6, XKR3, TRAPPC5, SGMS2

Column: MOL2-17-2526-s001.xlsx-S5_0_1_uM_vs_Control_DE_genes-gene_name
Genes (742): TMEM177, FOXA1, BCL6, PTP4A3, PDXP, P4HA2, INSIG1, ST3GAL4, PNPO, SFN, MACO1, SNX9, PEX11A, ZBTB24, FABP4, ELF4, SPX, SH2B2, IFT70A, MNX1, C18orf32, TBC1D15, CCP110, MBD3, NDE1, FASTKD4, HSPA13, RASD1, PIR, BAP1, ITPKC, BMAL1, PIP4P2, EEF1D, SAMHD1, PYGB, SLC30A1, SYNGAP1, SCYL2, KIAA1217, CRHBP, TNFSF9, CHST13, HELB, ZFAND5, IQANK1, STRN4, ZNF275, CDKN2B, GPRIN1, MOGS, YPEL2, CLPP, PROSER1, FAM174C, H1-0, HSP90AB1, MCM7, MS4A1, FAM111A, TSPAN3, TMED7, PARP10, LY9, RPS19, CASP2, TRIM4, BORCS8-MEF2B, RPRD1A, STMN1, TUBB, ABCB6, EEF2KMT, MCRIP2, TSN, TTC32, NAA16, PACS1, SWAP70, KLF4, SUN2, SGTB, MATR3, PPP2R5E, MAP3K6, INTS1, MBD1, C1QTNF9B, GADD45GIP1, UBAC2, LRIF1, ANKMY2, ISG15, NCKAP1, LFNG, PLA2G15, KIF21A, PELO, CRCP, AGPAT2, ELMO1, DYRK1A, KLHL6, LY6E, PGM3, TEX9, CABLES1, EVI2B, ZNF229, SLC16A10, SECTM1, MESP1, SRXN1, TMOD1, PELI2, OTUB2, KALRN, IMPDH2, ATG7, MFN1, GCLC, RB1CC1, TERT, CDK14, BEST1, HSP90AA1, ARMC5, PRKACB, COL24A1, PRMT7, ASAP1, ARF1, CLTB, NCF2, HDAC7, LAMTOR3, SLC7A11, TRIM16, CEBPD, STX3, TNFSF4, CYRIB, GEMIN4, PNPLA6, SELENOM, IRF8, VAV2, E2F1, BYSL, MPZL1, TSFM, LRRC45, CYSRT1, ANLN, MAFG, SLC10A7, UBA5, SH3BP5, RGPD6, ASB2, TNFRSF14, RNF148, C5orf24, ZNF804A, ZMYND8, NPDC1, NSD1, CXCR3, EPB41, MRPL49, SURF2, ACAD11, NPW, RAB43, SLC35C1, GOLT1B, EFCAB7, PTBP2, FOXC1, BAK1, FAM171A1, ZNF497, GRPEL2, PIK3R2, DCTPP1, TMEM263, TPM1, CSRP1, UFL1, ASPH, GSR, FOXM1, RARA, TMC2, AKIRIN2, BOP1, ST14, TBCEL, AGTRAP, NXPH1, SH3PXD2B, PSAT1, CASTOR1, GSE1, ATP5MC2, ATP2C1, ADM, ANKRD13B, THAP8, TRIB3, ZFP37, RASSF6, DOCK10, PHACTR1, FRMD1, SLC40A1, ZFYVE16, TCEA1, MINPP1, MON1A, UGGT1, C16orf95, CLCN6, JKAMP, CLU, SLC12A7, DENND6B, ISOC2, BAG3, FCER2, ZHX1-C8orf76, RC3H1, CMTM8, PDGFC, JUP, PELP1, MVD, SELE, PRSS16, CERT1, OCA2, CLIP4, C1QBP, SYNGR2, GAL3ST4, RRP1, E2F2, BCS1L, HSPE1, HRH1, NANOS3, CRYBG3, TFRC, FKTN, ZFYVE27, MRPS12, SGMS2, ATP1B3, OSGIN1, SRGN, ABHD4, SLC26A11, MPRIP, EIF4A1, PLEKHM2, MYLK2, CHORDC1, TGOLN2, SESN3, VMA12, ASB1, R3HDM4, VKORC1, HSPA6, ANKRD18A, DDX54, MAB21L4, ATOSA, DNAJB4, CRIM1, DNAJB1, CPED1, DNAJB9, KRT6C, METTL4, CTH, GRHL3, SLC30A7, FNDC3A, FBXO30, CACYBP, PKMYT1, AGRN, SLC9D1, CCDC112, CRYBB1, KLF6, XRRA1, B3GAT3, DNAJA3, ARHGAP11A, PRR5-ARHGAP8, ERMP1, KLF15, MAP2K7, BLOC1S2, ANAPC13, ATP6V0C, CLIC1, TMEM255A, NLRP7, PPID, SLC35A3, DGKB, CILK1, MGST1, RARG, RASL10B, PCNX3, SPATS2L, HRH2, SMIM35, SYMPK, ZFAND2A, PRH1, HAP1, NIP7, AHSA1, PAPOLA, TOP1MT, EHD1, RDH13, ADGRG1, CDC34, SEMA4D, AK1, ARHGEF2, SLMAP, SUCNR1, YPEL5, DENND2D, POLI, ANK3, ANKRD46, UBE4B, WDR74, S100Z, THOP1, TRAPPC5, FAM117A, SLC48A1, GLUL, PLEKHH3, NOSIP, IGFBP3, EID3, KIAA2013, COX11, TRMT61A, MIA2, IGFBP7, CMBL, LURAP1L, MSRB1, CCND1, CCND2, CYP4F11, L3HYPDH, JRK, NEDD4L, CCDC85B, CHST8, PAXX, RAP1GAP, PTGS1, SAMD9L, HSPA4L, CLIC2, ACADSB, CRYZ, RPSA2, CTSB, SPP1, UNKL, SHISA5, SCO2, TGIF2, FHOD1, HMOX1, TMTC2, HSPD1, APEX1, CXCL12, CTDSP1, ZNRF2, FOXO3, TEX19, TNFAIP2, ALKBH2, SLC33A1, FOS, SNRPD2, FAM89B, HLA-C, SNAI3, C16orf46, ABHD12, CAMKK2, CHST9, DHRS3, CXCL8, AURKB, CCDC86, ARPC5, SMARCD2, HSPB1, NIPA1, PWWP3A, ATAD3B, SLC2A13, ABHD2, SBF1, EVI2A, HBP1, CLIC4, CD180, MLLT6, SECISBP2L, ARRDC3, UPF3A, RRP9, UBE2Z, CDT1, QKI, EYA1, FAM13B, P4HA1, USP34, DGKG, PKD2, B3GAT2, UBB, GSN, SPART, PANX2, MEX3C, DNM1, APLN, NIPSNAP1, RNF40, LCN10, AURKAIP1, FLOT1, RPP25, AIFM2, ID1, DCLK2, KANSL3, BEND4, RNASEL, STIM2, PRKD1, CANT1, SPTLC3, GUSB, CLASP1, ATAD3A, TENT4B, TNFRSF13B, NLGN1, TSPAN13, ATG101, SLC16A3, RFFL, GLRX, OSER1, ABCF2, LBHD1, UBE2E2, NQO1, FBRS, BACH2, TUBG1, ATP6V1C1, PHTF1, GCNT1, DUSP4, HSPA4, MARK2, WNT5A, MLLT11, POLRMT, PPAN, ESRRA, SLC25A36, CD36, NOC4L, ZNF628, YIPF5, MYC, CATSPERH, SMIM29, JAKMIP3, LRRK1, TUBB2B, SGK1, CCNG2, SULT1A4, SLC25A19, B3GAT1, FAM227A, MORF4L2, ASXL1, EXOC3L4, MYO18A, BAG2, DAZAP2, STON2, MAPK4, EXOG, EXOC8, SARAF, FTH1, TUBB4B, RNF180, EPHB2, VAMP7, GPC1, PALM2AKAP2, FBXL15, SQSTM1, ATPSCKMT, TSPYL4, C1orf159, ADNP, MED30, ARMCX3, SAC3D1, C9orf72, SLAMF7, PSMG3, FXR1, APOL6, SMG7, RBM47, LRRN2, TMEM132E, ZNF775, SLC6A9, CEP170B, SERPINE1, PINX1, GPNMB, LENG8, KCNJ12, OR2W3, CDV3, GORAB, ARHGAP8, TUT1, NICN1, TTC8, ASF1A, MPZ, MTAP, DUSP6, SORBS1, SRP68, TPRN, RASSF5, PMAIP1, MGME1, ATP5F1D, PLCB4, NAP1L2, GINS2, TNFRSF1B, AIM2, TMTC1, TENT5C, NHSL3, SEC24D, NF2, HDAC9, SLC2A1, SPRTN, MSMO1, INPP4A, EHBP1L1, GABARAPL1, P2RX4, EGF, TIMM8B, ADAMTS17, KLF16, PAQR4, NBPF20, FBXO31, HSH2D, CNTNAP4, SERPINH1, SSTR3, TUBB2A, BACH1, ANKRD23, NPHP3, MYO5A, FZD7, C11orf98, RPS6KA5, WBP1, SIPA1, HSPH1, CNNM2, UGDH, CFLAR, MCRIP1, CFAP73, SERINC5, EDN2, PGRMC2, STIP1, ZNF296, SEMA6D, FBXO28, NCOA2, RAP2B, CYP19A1, ZNF222, HSPA1B, RBM26, CCDC137, PTBP1, SATB1, FAS, AKR1C3, KRT6B, PIERCE2, COLGALT1, IRAG2, SLC5A3, RUNX3, LGALS8, AFF1, MRPL18, GRPEL1, CNTNAP2, GSDMD, AKR1C1, DHFR, CD28, TOE1, STRADA, ANKRD37, GPR132, AAGAB, CYP24A1, POLD1, AKR1C2, ATP6V1D, KCNJ4, RNF31, SURF4, GCLM, GFM2, BHLHE41, BANF1, PES1, HSPA1A, XAB2, ALDH1L2, EXOSC4, ADM2, ZNF736, TBX2, CSK, P2RY10, UBC, PNPLA8, MAP3K8, UBE2H, FSCN1, MXD1, CTU2, B4GALNT1, SLC45A3, GPD1, ASPNAT, CAPNS1, ATP6V0A1, KDM7A, SDC1, DEDD2, XDH, KDM2A, NQO2, IGLL5, TSPOAP1, ENTREP1, MMP13, HIPK2, RAB39B, CXCR4, ATP6V1A, VDAC3, RAB3B, GOLGA6L9, DMRT3, OCRL, ASDURF, HSD17B7, ST13, CCDC125, DCTN4, ME1, MBNL2, OAZ2, RHOT2, KIFC2, KRT83, KRT13, PRMT2IP, PECAM1, ZNF461, BAZ2B, NRCAM, DNAJA1, RO60, XKR3, GSDMC, KIF22, TMEM140, THEMIS, PLAU, ARHGAP25, GULP1, EFNA1, ZSCAN21, ADISSP, WWP2, INAVA, NHERF1
